Paper: PMC2911873
Source: Rummagene, which extracts columns of genes from supplementary tables. Genes are given as human symbols even where the study used another organism, and not in the table's order.

Column: ar3016.nxml--ANS
Genes (5): AQP1 ELANE ERMAP HP HR
